Paper: PMC9746449
Gene lists read by software from the paper's tables and supplementary files (Rummagene). Names were converted to human gene symbols, whatever the organism studied; row order is not kept.

Column: KHVI_18_2108656.nxml--Target
Caption: Germany. Primer sets were purchased from InVitrogen (Waltham, MA). Primer sequences are described in **Table 1**  Primer sequences used for reverse transcription-polymerase chain reactionCD3CD4CD8IL-10IFN-γCTLA-4PD-1PD-L1ICOSCCR8PerforinGranzyme BBlimp-1GAPDH
Genes (8): CD274, CCR8, GAPDH, CTLA4, ICOS, CD4, CD8A, IL10
